Paper: PMC12353602
Source: Rummagene, which extracts columns of genes from supplementary tables. Genes are given as human symbols even where the study used another organism, and not in the table's order.

Column: v1.xml-Table_4-Gene_s_impacted
Genes (6): ANAPC1, PABPC1, SELENOI, SMAD2, ZNF780A, ZNF780B
